Paper: PMC12210885
Source: Rummagene, which extracts columns of genes from supplementary tables. Genes are given as human symbols even where the study used another organism, and not in the table's order.

Column: spectrum.02719-24-s0001.pdf-4-ST2
Genes (5): CRYBG1 ST7 ST14 IL24 RECK

Column: spectrum.02719-24-s0002.xlsx-Table_S2-Unnamed_7
Genes (9): MMP11 CADM1 IL24 ST7 RECK SDCBP ST14 CDK2AP1 CRYBG1
